Gene lists read by software from the paper's tables and supplementary files (Rummagene). Names were converted to human gene symbols, whatever the organism studied; row order is not kept.

Genes (86): ABL1, ACVR1B, AKT1, AKT2, ALK, AURKA, AURKB, AXL, BMPR2, BRAF, BTK, CDK16, CDK19, CDK2, CDK3, CDK7, CDK9, CHEK1, CHUK, COQ8A, CSF1R, CSNK1D, CSNK1G2, DCLK1, DYRK1B, EGFR, EPHA2, ERBB2, ERBB4, FGFR2, FGFR3, FLT3, GSK3B, IGF1R, IKBKB, INSR, KDR, KIT, MAP2K1, MAP2K2, MAP3K4, MAP3K9, MAPK10, MAPK11, MAPK14, MAPK3, MAPK8, MAPK9, MAPKAPK2, MARK3, MET, MKNK1, MKNK2, NTRK1, NUAK2, PAK1, PAK2, PAK4, PDGFRA, PDGFRB, PDPK1, PIK3C2B, PIK3CA, PIK3CG, PIM1, PIM2, PIM3, PLK1, PLK3, PLK4, PRKACA, PRKCE, PTK2, RAF1, RET, RIOK2, ROCK2, SRC, SRPK3, STK11, STK32C, TEK, TGFBR1, TSSK1B, ULK2, ZAP70
Column: NIHMS549973-supplement-7.docx-0-Supplemental_Table_S1_In_vitro_enzyme_inhibitory_activity_of_EP009_on_select_protein_kinases_1
Caption: of EP009 was evaluated in PBMCs obtained from two patients diagnosed with relapsed T-ALL (**Supplementary Table S2**)

Genes (81): ACVR1B, AKT1, AKT2, ALK, AURKA, AURKB, AXL, BMPR2, BRAF, BTK, CDK16, CDK2, CDK3, CDK7, CDK9, CHEK1, CHUK, COQ8A, CSF1R, CSNK1D, CSNK1G2, DCLK1, DYRK1B, EGFR, EPHA2, ERBB2, ERBB4, FGFR2, FGFR3, FLT3, GSK3B, IGF1R, IKBKB, INSR, KDR, KIT, MAP2K1, MAP2K2, MAP3K4, MAP3K9, MAPK10, MAPK3, MAPK8, MAPK9, MAPKAPK2, MARK3, MET, MKNK1, MKNK2, NTRK1, NUAK2, PAK1, PAK2, PAK4, PDGFRA, PDGFRB, PDPK1, PIK3C2B, PIK3CA, PIK3CG, PIM1, PIM2, PIM3, PLK1, PLK3, PLK4, PRKCE, PTK2, RAF1, RET, RIOK2, ROCK2, SRC, SRPK3, STK11, STK32C, TEK, TGFBR1, TSSK1B, ULK2, ZAP70
Column: NIHMS549973-supplement-7.docx-0-Supplemental_Table_S1_In_vitro_enzyme_inhibitory_activity_of_EP009_on_select_protein_kinases_2
Caption: of EP009 was evaluated in PBMCs obtained from two patients diagnosed with relapsed T-ALL (**Supplementary Table S2**)

Paper: PMC3981915
